Paper: PMC3056801
Gene lists read by software from the paper's tables and supplementary files (Rummagene). Names were converted to human gene symbols, whatever the organism studied; row order is not kept.

Column: 1471-2164-12-140.nxml--Gene
Caption: in the identification of 10 sequences encoding 9 different cell surface associated mucins (Table **2**)  Bovine and human mucin genes and protein similarityGeneMUC1MUC3AMUC3BMUC4MUC12MUC13MUC15MUC16MUC17MUC20MUC21MUC2MUC5ACMUC5BMUC6MUC7MUC8MUC19
Genes (16): MUC7 MUC20 MUC12 ACTB MUC1 MUC5B MUC19 MUC3A MUC16 MUC13 MUC21 MUC2 MUC4 MUC15 GAPDH MUC5AC

Column: 1471-2164-12-140.nxml--Bos_taurus
Genes (14): MUC21 MUC13 MUC16 MUC5AC MUC4 MUC7 MUC3A MUC5B MUC19 MUC1 MUC20 MUC12 MUC2 MUC15

Column: 1471-2164-12-140.nxml--Unnamed_4
Genes (18): MUC20 MUC1 MUC21 MUC2 MUC13 MUC5B MUC3A MUC6 MUC17 MUC12 MUC8 MUC19 MUC5AC MUC4 MUC16 MUC7 MUC15 MUC3B
